Paper: PMC7541145
Source: Rummagene, which extracts columns of genes from supplementary tables. Genes are given as human symbols even where the study used another organism, and not in the table's order.

Column: CAM4-9-7279.nxml--Host_gene
Caption: out from multiple microarray datasets, including one upregulated pan‐circRNA (hsa_circ_0008310) and five downregulated pan‐circRNAs (hsa_circ_00**2**)  Basic information of six pan‐circRNAsCNTROBNECTIN3DOCK1BRWD1GCLCACACA
Genes (6): ACACA, BRWD1, CNTROB, DOCK1, GCLC, NECTIN3
